Source: Rummagene, which extracts columns of genes from supplementary tables. Genes are given as human symbols even where the study used another organism, and not in the table's order.

Genes (556): PDGFB, RAD17, SETD2, PTPRD, GATA3, ISX, FANCC, SETD1B, EIF4A2, PER1, SDHA, XPO1, FAT4, CNBP, FANCM, CCND2, FAS, ESR2, TNRC6B, HERPUD1, BIRC3, PTPN6, CD79B, AKAP9, RAC1, ATP2B3, PTPRB, FRY, CYP2D6, LCP1, PMS1, USP9X, LMO1, MLLT11, FAT3, CPEB3, MYC, TERT, NUTM2B, SSX1, CYP2E1, ZNF331, SSX4, PRKAR1A, MTOR, PALB2, TCF12, TOX3, HMGA2, FBLN2, ATR, FGFR4, CRNKL1, CAMTA1, RHOH, LPP, HSPA1L, AKT3, NCOR2, TRIM27, BTK, RHOA, SND1, POLD1, ETV5, ERBB3, CALR, GATA2, CUL3, AFF2, ESR1, DCC, APOE, SUZ12, MYOD1, CANT1, IRS4, SMC1A, TPM4, ACSL6, SEPTIN5, BCL10, PGR, RSPO3, HSP90AA1, PHOX2B, FLNA, TFE3, SMAD2, EPHA3, AGTR2, SDHD, MUC4, FH, H3-3A, KDM5C, CNOT3, ERCC2, FLI1, CLTC, NOTCH2, JAK3, FCRL4, SH2B3, CHIC2, CDK4, XBP1, CCDC6, APC, NCOA4, CD79A, COL3A1, SMARCE1, NUP98, TSC2, GPHN, IL21R, CREB3L2, SMARCD1, TLX1, EIF1AX, LMNA, ELL, GRIA2, GSTM1, DDX10, ABL1, TRIM33, TNFRSF17, FEV, RAF1, TFRC, VAV1, RMI2, PEX14, HFE, PBRM1, TSHR, KMT2D, IKZF1, SYK, SF3B1, FOXL2, PBX1, EZR, S100A7, SMAD3, RBM15, DFFA, ELN, ELK4, CDH2, SRSF3, TPM3, LSM14A, APOBEC3B, MECOM, HMGA1, PTPN11, ANK1, ANXA13, MCHR1, CCND3, DDX5, ZNF479, ABL2, ITK, CCNC, ERCC4, TAF15, PDE4DIP, KDM5A, RALGDS, PDGFRB, CBFA2T3, KAT7, MAF, STAT5B, LRIG3, CDKN2C, IGFLR1, ARNT, PWWP2A, BCLAF1, AQP12A, USP6, GPC3, JUN, SMAD4, TLX3, PML, MED23, ROBO2, TEC, PRKACA, ARHGAP35, RPL10, PRF1, CCR7, RECQL, MRTFA, POU5F1, TOP1, AMER1, NBEA, TAL2, ADAMTS6, DNMT3A, CTCF, ASXL1, GTPBP3, FIP1L1, NTRK3, GEN1, RNF213, SPOP, TRMT61B, ERCC5, EIF3E, BARD1, COX6C, SGK1, PIK3C2B, ZNF429, DNM2, GRIN2A, CDKN1A, ETV4, PTPRK, CLP1, CRLF2, FGFR3, TPR, ATAD2, ETV1, SRSF2, EED, WAS, NTRK1, KIT, NUTM1, SIX2, YWHAE, ERBB2, PAX5, RARA, FANCE, COL2A1, ETNK1, SLC6A18, RALB, FANCG, SMARCB1, FBXW7, RSPO2, TCF7L2, CHEK2, NADK, NUP214, HLA-A, DCTN1, UGT1A1, FANCD2, KLK2, VHL, ARHGEF10, AOX1, H3-3B, PCM1, LRIG2, DAXX, ACTL6B, PRDM1, MYB, RUNX1, POU2AF1, TCL1A, FCGR2B, BRD4, ARHGEF12, DDR2, MDM4, DICER1, HSD17B1, CD28, HSP90AB1, CSF3R, PAX3, EP300, FAT1, FRMPD2, JAK2, CNTRL, USP44, TET1, CYSLTR2, LCK, PAX7, GATA1, RBMX, KIF5B, MUTYH, SEPTIN6, NDRG1, BCL2L12, NTHL1, CTSS, FGFR2, FES, BRCA1, RPL5, U2AF1, SSX2, TGFBR2, SH3GL1, BCL6, CDK12, B2M, DDX3X, IL7R, ACVR2A, XPC, TFEB, PPARG, DNAJB1, KDSR, BCOR, RFWD3, TRIP11, AFF4, TNFRSF14, CFLAR, ZRSR2, CSF1R, GOPC, POLG, EBF1, GAL3ST1, TP53, SS18L1, RPGR, ASXL2, TGFBR1, TMPRSS2, CNBD1, SBDS, MET, ATM, OLIG2, MSH2, FUBP1, N4BP2, CD74, AR, FNBP1, NRG1, CTNNA2, NRAS, EWSR1, HRAS, AKT2, AFF3, FUS, TSC1, WIF1, GPS2, BCL9L, NAT1, ACVR1, RAD51B, PDE4D, EGFR, SEPTIN9, PPP2R1A, KCNN3, H3C2, ROS1, ERC1, TCEA1, XPA, BUB1B, CD274, TNC, TP63, CSMD3, MITF, DCAF12L2, DDB2, CREBBP, COL1A1, TBX5, PPFIBP1, KCNU1, HLA-DRB1, FLCN, WT1, GNAS, DROSHA, SIX1, PRRX1, KDM6A, TRAF7, RANBP2, ARHGEF10L, STAG1, NFATC2, ELF3, CHD2, HIF1A, TMEM127, ARAF, BCORL1, SLC34A2, BTG1, SRGAP3, PPP6C, ZCCHC8, PIK3C3, CBLB, PTEN, KNSTRN, SPECC1, PRKCB, FOXR1, CTNND2, TBX4, SRC, DCTD, SET, CEP89, SDHC, KTN1, PAFAH1B2, SS18, ERBB4, TBX3, SDHB, CDK6, FHIT, FOXO3, TFG, ZNF217, CASP8, NCOR1, CTNNA1, NT5C2, CASZ1, PTHLH, CIC, PLAG1, CDKN2A, MLF1, EML4, PRPF40B, STIL, MST1, GAS7, CDH17, ALK, LSP1, HOXA9, CENPS, REL, CXCR4, ABI1, ERCC3, RUNX1T1, CORT, NCKIPSD, CD209, KEAP1, RECQL4, STAT6, PLVAP, SALL4, EPHA7, ZFHX3, TNF, CUX1, PIK3R1, RGPD3, BLM, FKBP9, WWTR1, KMT2A, NF1, FTO, NONO, HOXC13, SFPQ, CDKN1B, PTPN22, ZFP36L1, TFPT, TRRAP, IL6ST, ZNF28, HIP1, FANCF, HOXA11, ID3, MLH1, STAG2, BRIP1, CDX2, ZNF362, CBLC, BRCA2, FOXO1, PCBP1, HOXC11, PPM1D, BMP5, SOX21, SFRP4, FGFR1, STAT3, FBXO11, AFF1, FEN1, CYP19A1, CYP17A1, CCNI, USP8, CBL, CHST11, NBN, LEF1, COMT, PRCC, FLT3, FLT4, NACA, FANCA, ECT2L, BCL11A, PTCH1, KMT2C, BABAM1, CDKN2B, CCNB1IP1, ZNRF3, OR2D2, NBL1, HNF1A, PTPN13, STK11, PDGFRA, POLQ, NR4A3, ATRX, VTI1A, ERG, MRE11, RAD21, FOXP1
Column: media-2.xlsx-Supplementary_Table_1-Gene_name; media-2.xlsx-Supplementary_Table_8-Gene_name

Genes (108): ERG, RAF1, FGFR2, STAT6, IL6ST, PTPN11, ZNF331, ETV1, PPP2R1A, STK11, FLI1, NBN, ERBB3, ATM, PBX1, RAD17, MYC, CD79A, FANCF, ROS1, EWSR1, CAMTA1, XPA, SGK1, ASXL2, CTCF, SMAD4, CBLB, CUL3, TSC1, WWTR1, ALK, PDGFRA, PTPRK, SRC, TRIM33, CASP8, IL7R, ERBB2, GNAS, XPC, RPL5, FANCA, ABL1, PPARG, CD274, ID3, ETV4, PPM1D, AMER1, FUS, ELF3, MECOM, DNMT3A, FGFR1, HRAS, B2M, MDM4, TFEB, SETD2, CCR7, PTPN13, PIK3R1, FAS, ROBO2, SMAD3, EBF1, AKT3, FBXW7, NRAS, PLAG1, NUTM1, DROSHA, NCOR2, PML, SSX2, MLH1, CCDC6, DICER1, CDKN2A, PTPRD, AR, TGFBR2, TEC, BCL6, CSMD3, LCK, JAK2, TSC2, LRIG3, POU5F1, RPL10, SDHC, CDK4, FOXP1, PRDM1, FGFR4, PDGFB, BRD4, MITF, FANCG, CD28, ZFHX3, BRCA1, CDKN2C, ETV5, MYOD1, CBFA2T3
Column: media-2.xlsx-Supplementary_Table_2-Gene_name

Genes (265): ESR2, LCOR, TFDP2, BCL11B, ZBTB1, SOX6, GABPA, POU1F1, GATA2, PHF1, HOXA1, ZBTB3, BCL6, GLI3, HIF1A, SMYD3, ESRRA, STAT6, CENPX, JUNB, FOXP3, MXD3, KLF6, MXD1, SOX11, NR2F2, ETS1, ELK4, BATF, PLSCR1, TFDP1, ZIC3, BNC1, SIX4, GRHL2, ZFP3, FOXM1, POU5F1, TBX19, ETV4, PPARG, DMRT1, ZIC1, NR0B1, RXRA, FOXO3, ZBTB16, SPIB, POU4F2, USF1, TFAP2A, HEY1, ZNF121, RARG, ZNF143, ZNF22, MAX, HOXC8, RELB, NR4A1, GRHL3, NR3C1, CREB3, NR5A2, ZNF398, CEBPA, ZBTB10, RXRG, RFX3, TEAD1, CEBPE, SPDEF, BCL6B, FOXJ1, TBXT, TCF21, ERF, ZBTB49, POU2F2, MYC, EGR1, GLI1, THRB, NR2F1, MAFF, WT1, FOXH1, ATF3, NFYC, ZBTB7C, ZNF524, FLI1, TWIST2, HOXD10, ZNF467, NFE2L2, SMAD3, NCOA1, RBPJ, ZCRB1, HNF4A, ZNF646, ZNF765, SAFB, CLOCK, CEBPB, HOXC12, ZNF653, NFE2L1, NR2C2, DACH1, ZNF711, RUNX2, IRF8, TP73, MECOM, HOXB7, RARA, ZNF18, KLF10, ZBTB14, TP53, HINFP, PAX7, GFI1, CEBPG, ATF2, FOXN2, EBF3, IRX6, MLX, IRF9, FOXF1, STAT3, ZSCAN21, MITF, PITX1, EBF1, TFEC, NFATC1, MLXIPL, NR4A2, CENPS, ZNF366, SMAD1, NR1I2, IRF2, MXI1, SOX14, FOS, ZNF615, ZSCAN4, KLF7, HDX, MAFB, ZNF462, MAFG, DLX2, MSC, HMGA1, NR1H4, SP4, SMAD4, NR2F6, RORB, RXRB, ZNF606, TP63, MYF6, MTERF4, ESR1, TFAP2B, ZSCAN32, ZFP62, ZDHHC5, E2F6, SATB2, MSX1, IRX4, MAFK, GLIS2, ZNF705D, NCOA3, TCF4, NR1H3, PLAGL1, THRA, ATOH1, KLF12, ISL1, KLF3, MAZ, ETV1, SIX2, ZNF76, BMAL1, MNT, NFIC, LHX6, NFYB, RORC, HOXA9, TCF12, HOXC10, IRX5, MXD4, RELA, HOXC9, E2F4, ZNF710, ESRRG, SOX5, TBX20, ARX, SKI, E2F1, CDX1, FOSL2, SOX4, STAT1, GFI1B, IRF5, E2F2, HEY2, REL, MBD2, HMGA2, ZBTB32, HES5, NFATC2, YY1, JUN, MYOG, VDR, IKZF3, SPI1, PRDM2, SMAD5, SIM1, DDIT3, PAX3, FOXJ2, FOXO1, RFX4, TERF1, ZBTB48, NFKB1, KLF5, ATF6, LMX1A, HHEX, MSX2, ZNF621, KLF4, PIN1, SRF, ELK1, MBD3, KLF15, SOX15, RUNX1, SIX6, ZNF281, SALL1, NFYA
Column: media-2.xlsx-Supplementary_Table_2-TF; media-2.xlsx-Supplementary_Table_5-TF

Genes (66): CTCF, ROBO2, XPA, NCOR2, FGFR4, ERBB3, PDGFB, FGFR2, ETV5, MYOD1, SDHC, FANCG, FOXP1, PTPN11, SSX2, FANCF, AMER1, FAS, PRDM1, CDKN2C, TFEB, FLI1, NBN, RPL10, POU5F1, CCDC6, LCK, PPP2R1A, ELF3, PPM1D, BRD4, IL6ST, RAD17, AKT3, CUL3, PTPRD, PML, SGK1, CD79A, CSMD3, LRIG3, MITF, TSC2, AR, TRIM33, NUTM1, IL7R, CD28, ERBB2, CD274, CASP8, ID3, PPARG, BCL6, FGFR1, PTPRK, ZFHX3, B2M, ETV1, ZNF331, CCR7, XPC, HRAS, JAK2, TEC, SETD2
Column: media-2.xlsx-Supplementary_Table_3-Gene_name

Genes (34): DLX2, ATF3, ESR1, DACH1, SMAD5, SMAD1, THRA, ATF2, RARG, BCL6, E2F6, ESR2, CREB3, HOXC8, GLI3, NCOA1, MBD3, TCF21, VDR, RBPJ, NR3C1, MLX, BMAL1, CEBPG, ATF6, MAX, MAFK, FOS, DDIT3, ESRRG, THRB, RXRG, HIF1A, SPDEF
Column: media-2.xlsx-Supplementary_Table_3-TF1

Genes (49): YY1, DDIT3, ZNF281, MXD1, MXD3, TP53, MXD4, CLOCK, SKI, MNT, TFDP2, MAFK, MLXIPL, JUNB, TFDP1, NCOA1, TCF4, RXRG, RELA, SMAD3, SMAD4, NR4A1, ATF2, E2F1, ZBTB16, NR1H3, NR2F1, ESR2, HESX1, NR1I2, HOXC8, RXRA, MLX, NR2F2, MAFF, BCL6B, ESRRA, RUNX2, SMAD1, HNF4A, NFE2L2, JUN, MLXIP, MXI1, MYCN, THRA, MSX1, NR0B1, MYC
Column: media-2.xlsx-Supplementary_Table_3-TF2

Genes (37): MAFK, NR0B1, ESR2, DLX2, TFDP1, E2F1, NR2F2, MYC, YY1, TCF4, SPDEF, HNF4A, ZNF281, NR1I2, ESR1, RARG, ESRRG, RBPJ, HOXC8, SMAD3, SMAD1, RUNX2, MXD3, ZBTB16, MXI1, ESRRA, MLX, JUN, DDIT3, RXRG, MNT, MAX, NR2F1, RXRA, SMAD4, MXD4, CEBPG
Column: media-2.xlsx-Supplementary_Table_3-Independent_binding

Genes (358): CD79A, MDM4, ZBTB32, HEY1, STAT3, MYF6, FOXJ2, ROS1, SRF, ZIC3, E2F6, FANCA, ATF3, ERG, ZNF646, PAX7, ELK4, SMAD1, TCF4, GLI1, GNAS, RORB, ERBB3, NFYC, CDKN2A, ZNF281, THRA, ZNF18, RARG, WT1, XPC, ZBTB7C, NFIC, GRHL3, SIX2, SGK1, LCOR, TCF12, NFKB1, MBD2, ZFHX3, FBXW7, IL7R, ZNF76, FOSL2, ALK, HEY2, HIF1A, TFAP2A, TWIST2, SMAD3, WWTR1, HOXC12, DNMT3A, ZCRB1, TBX20, FOXP1, TFEC, E2F4, ATM, CBLB, MECOM, HHEX, POU4F2, TEAD1, HINFP, ATF2, FOXP3, CEBPE, MNT, TRIM33, CTCF, DACH1, ID3, PLSCR1, SIX4, RBPJ, MBD3, ZNF462, KLF10, HOXC8, MYOG, MLH1, FOXJ1, CD28, CEBPB, RELB, NUTM1, TSC1, RELA, PTPN13, ZNF653, MAFB, DDIT3, HOXA1, FUS, NFATC2, KLF15, ZBTB10, FOXF1, MXD4, GLI3, GRHL2, ZNF606, REL, TGFBR2, CBFA2T3, TP63, ERF, PITX1, NFATC1, STK11, ZFP62, BCL11B, IL6ST, FGFR1, MYC, CAMTA1, MXD3, ELK1, VDR, ETV1, PTPRK, AR, ZBTB1, TFDP1, PRDM2, USF1, ATF6, KLF3, AKT3, ZNF143, EGR1, PDGFB, ZNF22, HOXA9, ELF3, ETV4, SOX5, GABPA, ABL1, IRF9, MAFF, SP4, CLOCK, NR2F6, FANCG, SMAD4, PAX3, JUNB, IRX4, TFDP2, MXD1, DROSHA, STAT1, MSC, EWSR1, FOS, HNF4A, TFAP2B, CUL3, MSX2, NBN, HMGA2, LCK, GATA2, SPDEF, NCOA3, IRF5, CDK4, IRX5, FOXN2, CDX1, BNC1, MTERF4, SAFB, CD274, PIK3R1, ZNF366, MAFG, CEBPA, NR1H4, HMGA1, DICER1, DMRT1, SMYD3, ZNF331, PTPN11, POU5F1, SOX15, RFX3, BRCA1, ZNF765, GLIS2, ZNF121, ESRRA, HOXD10, MAZ, ERBB2, ESRRG, TFEB, SRC, TSC2, HRAS, ZBTB48, IKZF3, CREB3, HOXC10, LRIG3, PBX1, RXRB, ZSCAN32, RXRA, STAT6, NR5A2, RPL10, ZNF524, ZNF711, ZSCAN21, CCDC6, ZFP3, CDKN2C, E2F1, AMER1, SETD2, RAF1, HDX, NR3C1, FOXM1, FGFR2, NFYB, NRAS, HOXC9, CENPS, ETV5, RARA, ZNF615, ROBO2, ZBTB49, SKI, DLX2, XPA, ZNF398, SOX4, ZBTB16, ZNF710, ARX, FOXO1, SIM1, SOX6, NR0B1, MLX, JAK2, ZDHHC5, RAD17, NR1I2, ESR2, KLF5, NFE2L2, BCL6, GFI1B, RFX4, PPARG, SOX14, NR4A1, KLF4, MAFK, ATOH1, MXI1, SMAD5, TP73, SPIB, GFI1, LHX6, EBF1, PPM1D, FGFR4, B2M, POU1F1, IRF8, ZIC1, ZNF705D, RUNX1, ZNF621, BRD4, MYOD1, NR2F1, TEC, TERF1, BATF, RORC, TCF21, E2F2, ZSCAN4, HES5, KLF6, CCR7, PML, POU2F2, CENPX, ZNF467, ESR1, BMAL1, PRDM1, JUN, PTPRD, PLAG1, CASP8, THRB, PDGFRA, PPP2R1A, FANCF, RPL5, TBX19, CSMD3, NCOA1, KLF7, MITF, YY1, NR1H3, NR2C2, FOXH1, SATB2, PHF1, CEBPG, SDHC, NCOR2, NR4A2, SIX6, SALL1, MLXIPL, LMX1A, KLF12, IRX6, RXRG, MAX, MSX1, HOXB7, IRF2, SOX11, ISL1, ETS1, RUNX2, NR2F2, TBXT, TP53, FAS, ASXL2, NFYA, BCL6B, FLI1, ZBTB3, PLAGL1, EBF3, FOXO3, NFE2L1, PIN1, SPI1
Column: media-2.xlsx-Supplementary_Table_4-Gene_name

Genes (76): BRCA1, CASP8, DDX10, IL7R, CDK4, SEPTIN9, PPARG, FOXR1, TEC, CD28, ZNF479, SEPTIN5, LCK, LCP1, DICER1, XPC, ZNF331, IL21R, GAS7, ZNF429, SS18, ID3, AFF2, PTPN13, ABL2, RAF1, ALK, TLX3, CFLAR, CCND3, DFFA, PGR, FUS, CUL3, AOX1, EIF3E, TFPT, NADK, CRNKL1, SMAD3, TPM3, AR, RGPD3, ETNK1, PDGFB, SETD2, AFF1, ARHGAP35, SPECC1, CHIC2, STIL, SGK1, CDKN1A, ADAMTS6, NBL1, NT5C2, CNOT3, BIRC3, TMPRSS2, CAMTA1, ZFHX3, NRG1, EPHA3, CPEB3, FANCG, MDM4, BTK, ANK1, CD274, PTEN, FOXP1, CDH2, FGFR2, SH2B3, SLC34A2, NCOR2
Column: media-2.xlsx-Supplementary_Table_7-Gene_name

Paper: PMC10862707
